Paper: PMC7540397
Source: Rummagene, which extracts columns of genes from supplementary tables. Genes are given as human symbols even where the study used another organism, and not in the table's order.

Column: AJH-95-1142-s001.docx-0-Gene
Caption: expression with flow cytometry and whole‐exome sequencing (WES) with a selected 76‐gene panel (Table **S1**)  Table S1 Genes included in the WES gene panel for molecular screening of primary hemostatic disorders Table S2. Cut‐off values for light transmission aggregometry (LTA). Table S3. Cut‐off values for platelet receptor expression with flow cytometry. Figure S1. Aggregation in response to ADP, arachidonic acid (AA), collagen and ristocetin in patients with (A) an ADP pathway defect and (B) a TxA2 pathway defect. Bars represent reference values (range) for healthy controls  Click here for additional data file
Genes (40): HPS3, AP3B1, GP1BB, ANO6, ACTN1, GATA1, PTGS1, ABCG5, HPS1, ADRA2A, FERMT3, ANKRD26, COL1A1, ADRA2B, FLI1, FGB, ACVRL1, MPL, COL3A1, CD36, PLA2G4A, ABCG8, HPS6, F2R, HPS5, DTNBP1, FLNA, FGA, GNE, HPS4, GFI1B, BLOC1S3, CDC42, ETV6, GBA1, GP1BA, RASGRP2, CYCS, GP6, BLOC1S6

Column: AJH-95-1142-s001.docx-0-Gene_1
Genes (34): RAB27A, MLPH, ENG, MYH9, HOXA11, TBXA2R, MASTL, ITGA2, RGS2, STIM1, ITGB1, TBXAS1, ITGA2B, COL5A1, COL5A2, FYB1, PRKACG, THPO, RBM8A, RUNX1, SLFN14, TUBB1, GP9, ITGB3, VWF, MYO5A, P2RY12, FGG, NBEAL2, WAS, PLAU, VPS33B, MECOM, LYST
